Paper: PMC5224880
Gene lists read by software from the paper's tables and supplementary files (Rummagene). Names were converted to human gene symbols, whatever the organism studied; row order is not kept.

Column: pone.0169855.s004.docx-0-Enzyme
Caption: activity towards other HMTs (IC50 >100 μM) in a panel of 22 such enzymes (**S1 Table**)  Selectivity of inhibitors against a panel of histone methyltransferases.(DOCX)  Click here for additional data file
Genes (16): SMYD2, NSD1, PRMT1, NSD2, EZH1, EZH2, PRMT3, PRMT8, SMYD3, SETDB1, CARM1, DNMT1, SETD6, NSD3, SETD2, KMT2A
